Paper: PMC6300353
Source: Rummagene, which extracts columns of genes from supplementary tables. Genes are given as human symbols even where the study used another organism, and not in the table's order.

Column: elife-42209-supp1.xlsx-Top_300_DEPs-Homolog_-_Human_Ens_Gene_ID
Caption: conditions across these studies, were similarly disrupted in zebrafish ins mutants (Figure 1F and **supplementary file 1**)  List of proteins with Log2FC > 1 or Log2FC < −1 from proteomic analyses comparing 120 hpf ins mutant and wild-type animals
Genes (188): SCARB1, COL9A2, SCAMP2, PON1, PLPPR3, CTRB2, C6orf58, SELENOW, FABP6, GLUD1, SNAP23, DIABLO, COL4A6, GALM, CETP, ALDH16A1, SLC27A4, PPAT, CHD3, PCK2, SEPTIN8, ZCCHC13, POSTN, ANK2, APOB, HCLS1, STOML3, PRSS53, UQCRQ, MTHFD1L, H1-5, NQO1, DMGDH, GPT, HNRNPL, ADRM1, PCK1, PSPH, COL9A1, MARCKSL1, ATIC, FAHD2A, WDR44, ATG13, KIDINS220, ACE2, DCPS, RDH16, PSMB1, CPA4, SUMO3, ATP5MK, TNN, TPTE2, LTF, LXN, S100A13, EFEMP2, RPN1, H2BC14, RPL27, AOC1, LAMP2, CRLF3, AGMAT, CAV3, FTCD, GLUL, TBC1D9B, TACSTD2, NFU1, UROC1, ACTB, RNPEPL1, CNGA3, AGT, PRPS1L1, BTF3, CYP2J2, MSRA, NCOA5, CPA1, MPP1, PRSS2, DAO, SDHC, H2AZ1, BHMT2, RBP2, PGD, TXN, RLBP1, CELA2A, UGT2A3, PLPPR4, PATJ, ZP3, TAT, PAICS, APOE, CCDC90B, UGT1A9, APOD, PRTFDC1, CTSL, HBE1, MYO1B, ACTG2, CHCHD2, RPL6, OSGEP, AMY2A, FIS1, RENBP, RPIA, ALDH2, RBBP4, EPHX1, VPS26B, SERF2, CSTB, PSMB2, VIL1, AMY1B, TFRC, KNTC1, CNN1, GNAT1, APOM, MTHFD1, CRYBG1, GEMIN5, RAB6A, GLRX, DIP2B, SLC7A8, ANXA3, UCP1, UQCR10, SHMT1, SLC27A5, BRD7, ACSS1, RAB7A, RBP4, TCIRG1, ACTC1, APOH, SUMO2, FAAH2, ATG3, PTPRU, FBP1, PSMA6, JPT1, AGXT, CAPNS2, HAO1, PLA2G15, NENF, AHCY, ALDOB, RBP3, GSTA4, SSBP1, TYRP1, GART, CELA1, TKTL2, TIMM8B, DPP7, ASTL, SLC25A20, RBMS2, CD9, ADH1C, GYG1, ADA2, PURB, LMAN2L, ITPR1, PSAT1, CHIA, CYTH1, ATP5ME, CA1, PPIG, MYO7B
